Paper: PMC4964396
Source: Rummagene, which extracts columns of genes from supplementary tables. Genes are given as human symbols even where the study used another organism, and not in the table's order.

Column: ijms-17-01020.nxml--Gene
Caption: CYP17A1 and 21A2 are the paralogs of CYP1A1, 1A2 and 1B1 (Figure 2 and **Table 1**)  A list of 57 human functional CYP genes and their corresponding paralogs based on Ensembl 84 and GeneCards 4.1.1CYP1A1CYP1A2CYP1B1CYP2A6CYP2A7CYP2A13CYP2B6CYP2C8CYP2C9CYP2C18CYP2C19CYP2D6CYP2E1CYP2F1CYP2J2CYP2R1CYP2S1CYP2U1CYP2W1CYP3A4CYP3A5CYP3A7CYP3A43CYP4A11CYP4A22CYP4B1CYP4F2CYP4F3CYP4F8CYP4F22CYP4V2CYP4X1CYP4Z1CYP5A1CYP7A1CYP7B1CYP8A1CYP8B1CYP11A1CYP11B1CYP11B2CYP17A1CYP19A1CYP20A1CYP21A2CYP24A1CYP26A1CYP26B1CYP26C1CYP27A1CYP27B1CYP27C1CYP39A1CYP46A1CYP51A1
Genes (55): CYP11A1, CYP11B1, CYP11B2, CYP17A1, CYP19A1, CYP1A1, CYP1A2, CYP1B1, CYP20A1, CYP21A2, CYP24A1, CYP26A1, CYP26B1, CYP26C1, CYP27A1, CYP27B1, CYP27C1, CYP2A13, CYP2A6, CYP2A7, CYP2B6, CYP2C18, CYP2C19, CYP2C8, CYP2C9, CYP2D6, CYP2E1, CYP2F1, CYP2J2, CYP2R1, CYP2S1, CYP2U1, CYP2W1, CYP39A1, CYP3A4, CYP3A43, CYP3A5, CYP3A7, CYP46A1, CYP4A11, CYP4A22, CYP4B1, CYP4F2, CYP4F22, CYP4F3, CYP4F8, CYP4V2, CYP4X1, CYP4Z1, CYP51A1, CYP7A1, CYP7B1, CYP8B1, PTGIS, TBXAS1
